Gene lists read by software from the paper's tables and supplementary files (Rummagene). Names were converted to human gene symbols, whatever the organism studied; row order is not kept.

Genes (966): AAAS, AARS2, ABCA1, ABCA3, ABCA4, ABCA5, ABCB6, ABCC2, ABCD1, ABCG8, ABHD12, ABHD5, ACAD9, ACADM, ACADS, ACADSB, ACADVL, ACAT1, ACE, ACOX1, ACSF3, ACTL6B, ADAR, ADGRG1, ADGRG6, ADGRV1, AEBP1, AFG3L2, AGA, AGK, AGL, AGPAT2, AGRN, AHI1, AIMP1, AIP, AK2, ALDH18A1, ALDH2, ALDH3A2, ALDH7A1, ALG1, ALG12, ALG3, ALG6, ALG8, ALMS1, ALOXE3, ALS2, ANK1, ANK2, ANK3, ANKLE2, ANKRD36, ANOS1, ANTXR1, ANTXR2, AP1S1, AP3B1, AP4M1, AP4S1, APC, APOB, APRT, ARCN1, ARHGAP29, ARHGEF1, ARHGEF18, ARHGEF9, ARID1A, ARID1B, ARL2BP, ARPC1B, ARSA, ASAH1, ASB10, ASL, ASPA, ASPM, ASS1, ASXL1, ATF6, ATM, ATP13A2, ATP1A2, ATP1A3, ATP2A2, ATP2C1, ATP6V0A2, ATP6V0A4, ATP6V1A, ATP7B, ATP8A2, ATP8B1, ATR, ATRX, ATXN2, AUH, AUTS2, B2M, B3GALNT2, BAP1, BBS1, BBS2, BBS7, BCAP31, BCKDHA, BCKDK, BCL11A, BCL11B, BCOR, BLM, BLVRA, BMPR2, BPNT2, BRCA2, BRIP1, BTK, BUB1B, C14orf39, C1QB, C2CD3, C5, C6, C7, CABP2, CACNA1A, CACNA1B, CACNA1F, CAPN1, CAPRIN1, CASK, CASQ2, CAT, CBL, CC2D1A, CCDC39, CCDC47, CCM2, CD151, CD36, CDC14A, CDC73, CDH1, CDH23, CDH3, CDHR1, CDK5RAP2, CDKL5, CDKN1B, CDT1, CEP120, CEP152, CEP164, CEP290, CEP57, CFAP410, CFAP43, CFI, CFTR, CHD2, CHD7, CHD8, CHEK2, CHMP2B, CIC, CIT, CLCN5, CLCNKB, CLN3, CLN6, CLPB, CLTC, CNOT1, CNTNAP2, COG7, COL11A2, COL12A1, COL17A1, COL18A1, COL1A1, COL1A2, COL27A1, COL2A1, COL3A1, COL4A1, COL4A3, COL4A4, COL4A5, COL5A1, COL5A2, COL6A1, COL6A2, COL6A3, COL7A1, COL9A1, COLQ, COQ8A, COQ8B, COX6A1, COXFA4, CPLANE1, CPOX, CPT1A, CREBBP, CRTAP, CSNK2B, CST6, CSTB, CTCF, CTDP1, CTNNB1, CTRC, CTSF, CTSK, CUBN, CUL3, CUL4B, CUL7, CWC27, CYB5R3, CYBB, CYLD, CYP19A1, CYP27A1, CYP7B1, DAG1, DARS2, DCAF17, DCLRE1C, DCPS, DCX, DDHD1, DDX3X, DDX41, DEAF1, DEGS1, DEPDC5, DES, DGAT1, DHCR7, DHTKD1, DIAPH1, DICER1, DLD, DLL3, DMD, DMP1, DNAAF5, DNAH1, DNAH11, DNAH5, DNAI1, DNAJB11, DNAJB2, DNAJC12, DNAJC3, DNAJC6, DOCK2, DOCK6, DOCK7, DOCK8, DPAGT1, DPF2, DPYD, DSG2, DSP, DST, DUOX2, DYM, DYNC1I2, DYNC2H1, DYNC2I1, DYNC2I2, DYRK1A, DYSF, EBF3, EBP, ECEL1, ECHS1, ECM1, EDAR, EFEMP2, EFTUD2, EGF, EHMT1, EIF2AK4, EIF2B2, EIF2S3, ELAC2, ELN, ELP1, EMD, ENG, ENPP1, EP300, EPG5, EPHB4, ERCC1, ERCC2, ERCC3, ERCC6, ERLIN2, ESCO2, ETFA, ETFDH, EVC, EVC2, EXT1, EXT2, EYS, F13A1, F8, FAH, FAN1, FANCA, FANCC, FANCD2, FANCI, FANCM, FARS2, FARSB, FASTKD2, FBLN5, FBN1, FBXL4, FBXO11, FIG4, FLAD1, FLCN, FLNA, FLNB, FLNC, FOLR1, FOXP1, FRAS1, FTL, FUCA1, FUS, G6PD, GAA, GABRG2, GALC, GALK1, GALNS, GALNT3, GALT, GANAB, GATA1, GATA2, GATA4, GBA1, GBA2, GBE1, GCDH, GFM1, GFPT1, GLB1, GLDC, GLDN, GLRA1, GLRX5, GMPPA, GNAS, GNB5, GNPAT, GNPTAB, GNPTG, GNS, GOSR2, GPAA1, GPNMB, GPSM2, GPX4, GRHL3, GRHPR, GRIN2B, GRN, GSDME, GSS, GYG1, HACE1, HADH, HADHA, HADHB, HERC1, HERC2, HEXA, HEXB, HGD, HGSNAT, HIBCH, HIVEP2, HLCS, HMBS, HMGCL, HMGCS2, HNF1B, HNF4A, HNRNPK, HNRNPU, HPRT1, HPS1, HPS3, HPS5, HPSE2, HSD17B4, HSPB1, HSPG2, HYDIN, IARS2, IBA57, IDS, IFNGR1, IFT122, IFT140, IFT172, IFT38, IGF1R, IGHMBP2, IGSF1, IKBKG, INPPL1, INSR, INTS1, IQCE, IRF6, ISCU, ITCH, ITGA2B, ITGB2, ITGB3, ITGB4, IVD, JAG1, JUP, KANSL1, KAT6A, KCNB1, KCNH2, KCNQ1, KCNQ2, KCTD3, KDM1A, KDM5B, KDM5C, KDM6A, KIAA0586, KIAA1549, KIF11, KIF1A, KIF1C, KIFBP, KIT, KIZ, KLHL3, KMT2A, KMT2B, KMT2C, KMT2D, KMT2E, KRIT1, KRT14, KYNU, L1CAM, LAMA1, LAMA2, LAMA3, LAMB2, LAMB3, LAMC2, LAMP2, LARGE1, LARP7, LARS2, LDLR, LDLRAP1, LEPR, LIFR, LIPA, LMAN1, LMBRD1, LMNA, LOXHD1, LPIN1, LRBA, LRP2, LRP5, LRP6, LRPPRC, LRSAM1, LSS, LTBP3, LTBP4, LYST, LZTR1, MAGT1, MALT1, MAN2B1, MANBA, MAPK8IP3, MARVELD2, MCCC1, MCCC2, MCFD2, MCM8, MCOLN1, MCPH1, MED12, MED13, MED13L, MED17, MED23, MED25, MEF2C, MEGF10, MEIS2, MEN1, MERTK, MET, METTL5, MFF, MFN2, MICU1, MIPEP, MITF, MLH1, MMACHC, MMADHC, MME, MMP1, MMP13, MMP2, MMUT, MPDZ, MPI, MPV17, MRE11, MRPL44, MSH2, MSH3, MSH6, MSL3, MSN, MTMR2, MTO1, MTR, MTTP, MVK, MYH14, MYH7, MYH9, MYLK, MYO15A, MYO3A, MYO5B, MYO6, MYO7A, NAA10, NAA15, NAGA, NALCN, NARS2, NAXE, NBEAL2, NBN, NCAPD3, NDE1, NDRG1, NDUFA12, NDUFA9, NDUFAF3, NDUFB8, NDUFB9, NEB, NEFH, NEK1, NEMF, NF1, NF2, NFIA, NFIX, NFKB1, NFKB2, NHEJ1, NIPBL, NKX2-5, NLRP7, NME8, NNT, NONO, NOTCH1, NOTCH2, NOTCH3, NPC1, NPC2, NPHP1, NPHS1, NPHS2, NPRL3, NSD1, NSD2, NT5C2, NTHL1, NTRK1, NUP107, NUP188, NUP85, NUS1, OBSL1, OCA2, OCRL, ODAD1, OFD1, OPA1, OPHN1, OPLAH, OPTN, ORC4, OSMR, OTOA, OTOF, OTOG, OTOGL, P3H1, P3H2, PAFAH1B1, PAH, PALB2, PANX1, PAPSS2, PARN, PAX3, PAX6, PC, PCCA, PCCB, PCDH15, PCDH19, PCNT, PCSK9, PCYT2, PDHA1, PDHX, PEPD, PEX13, PEX14, PEX26, PEX3, PEX5, PEX7, PFKM, PGM1, PHEX, PHF6, PHGDH, PHIP, PHKA2, PHKB, PHKG2, PHYH, PIEZO1, PIEZO2, PIGN, PIGQ, PIK3CA, PIK3R1, PKD1, PKHD1, PKP2, PLCE1, PLD1, PLEC, PLEKHG5, PLOD1, PLOD2, PLOD3, PLPBP, PLS3, PMM2, PNKP, PNPLA2, PNPLA6, PNPT1, POC1B, POGZ, POLA1, POLE, POLG, POLR1C, POLR3A, POLR3GL, POMGNT1, POR, PPA2, PPIB, PPM1D, PPP1R13L, PPT1, PQBP1, PRDM5, PRDX1, PREPL, PRKAR1A, PRKCSH, PROM1, PROS1, PRPF31, PRPF8, PSAT1, PSMB4, PTCH1, PTEN, PTPN11, PTPRQ, PTS, PUF60, PYCR2, PYGL, PYGM, RAB28, RAB33B, RAB3GAP1, RAD21, RAD50, RAD51C, RARS1, RASA1, RB1, RBBP8, RBFOX3, RBM10, REEP6, RFX5, RFXANK, RGS9, RNASEH2B, ROBO1, RPGR, RPGRIP1, RPGRIP1L, RPL13, RPS19, RPS26, RPS6KA3, RSRC1, RUNX1, RYR1, SALL4, SAMHD1, SATB1, SATB2, SBDS, SBF2, SCN1A, SCN2A, SCN5A, SCN8A, SCN9A, SCO1, SCP2, SCYL1, SCYL2, SDCCAG8, SDHA, SDHD, SEC23B, SEC24D, SECISBP2, SELENBP1, SELENON, SEPTIN12, SERPINB6, SET, SETX, SF3B4, SFXN4, SGCB, SGPL1, SH3TC2, SI, SIL1, SIN3A, SKIC2, SKIC3, SLC12A1, SLC12A3, SLC12A6, SLC17A5, SLC20A2, SLC22A5, SLC25A1, SLC25A20, SLC25A38, SLC25A46, SLC26A4, SLC27A4, SLC2A2, SLC30A5, SLC30A9, SLC34A1, SLC34A2, SLC35D1, SLC3A1, SLC44A4, SLC4A11, SLC52A3, SLC5A1, SLC6A8, SLC7A7, SLC9A6, SMAD3, SMAD4, SMARCA4, SMARCAL1, SMARCB1, SMARCC1, SMARCC2, SMARCD2, SMARCE1, SMC1A, SMCHD1, SMPD4, SNAP29, SNX14, SOD1, SON, SOX5, SOX9, SPART, SPAST, SPATA7, SPEF2, SPG11, SPG7, SPINK5, SPINT2, SPRED1, SPTA1, SQSTM1, SRCAP, ST14, STAG2, STAT1, STAT3, STK11, STRA6, STX1B, STXBP2, SUCLG1, SUMF1, SURF1, SUZ12, SYN1, SYNE1, SZT2, TAB2, TAF13, TBC1D23, TBCD, TBCE, TBCK, TBK1, TBL1XR1, TCF12, TCF20, TCF4, TCIRG1, TCOF1, TCTN2, TDRD7, TECPR2, TENM4, TFR2, TG, TGFBR1, TGFBR2, TGM1, TGM5, TIMMDC1, TINF2, TJP2, TLK2, TMC1, TMEM126A, TMEM237, TMEM260, TMEM98, TMPRSS6, TMX2, TNFRSF13B, TNNT1, TOR1AIP1, TP53, TPM2, TPP1, TRAPPC11, TRAPPC4, TRAPPC9, TRDN, TRIM28, TRIOBP, TRIP12, TRPM1, TSC1, TSC2, TTC21B, TTC7A, TTLL5, TTN, TUBGCP6, TYK2, TYMP, TYRP1, UBA2, UBE2A, UBE3B, UBR7, UNC13D, UNC80, UROS, USB1, USH1C, USH2A, USP18, USP7, USP9X, VARS1, VIPAS39, VPS13A, VPS13B, VPS13C, VPS13D, VPS16, VPS33B, VPS53, VWF, WAC, WAS, WASHC5, WDPCP, WDR19, WDR26, WDR35, WDR45, WDR45B, WDR62, WFS1, WNT7B, WRN, WWOX, XDH, XPA, XPC, XPNPEP3, XRCC4, YARS2, YY1, YY1AP1, ZDHHC9, ZEB2, ZFYVE26, ZIC2, ZMIZ1, ZMPSTE24, ZMYND11
Column: 41467_2022_32887_MOESM6_ESM.txt--GENE
Caption: 5 tiers based on the positional relationships with the known pathogenic variants registered in ClinVar2**3**  Supplementary Data 3

Genes (156): AFDN, ALDH2, ARHGAP26, ARHGEF10, ARHGEF12, ARID1A, ARID1B, ARID2, ATIC, ATM, ATP1A1, ATRX, BAP1, BCL11B, BCL3, BCOR, BCORL1, BCR, BRIP1, CARD11, CBL, CDC73, CDH1, CDH17, CHD4, CHIC2, CIC, CLIP1, CLTC, CNOT3, COL1A1, COL2A1, CREB3L2, CTCF, CUL3, DCTN1, DDX3X, DNM2, DROSHA, EIF4A2, EML4, EP300, ERBB2, ERC1, ERCC2, FANCD2, FAT1, FGFR3, FIP1L1, FLCN, FLNA, FOXP1, FUBP1, GOLGA5, HIP1, HLA-A, HSP90AB1, JAK1, JAK2, KAT7, KDM5A, KDM5C, KDM6A, KEAP1, KIF5B, KMT2C, KMT2D, KNL1, LASP1, LATS2, LCP1, LMNA, LRIG3, LZTR1, MED12, MEN1, MLH1, MLLT6, MRTFA, MSH2, MSI2, MSN, MUC16, MYH9, NAB2, NACA, NCKIPSD, NCOR1, NCOR2, NDRG1, NF1, NF2, NOTCH1, NSD1, NSD3, NUMA1, NUP214, NUP98, PBRM1, PCM1, PDGFRB, PICALM, PIK3R1, PLCG1, PML, POLQ, PPM1D, PPP2R1A, PPP6C, PREX2, PTPN13, PTPRB, PTPRD, PTPRK, PTPRT, QKI, RAF1, RAP1GDS1, RBM10, RNF213, RPL5, SALL4, SDC4, SDHA, SETD1B, SETD2, SLC34A2, SMAD3, SMAD4, SMARCA4, SMARCD1, SMC1A, SPEN, SPOP, STAG2, STAT3, STAT6, STK11, TCEA1, TCF12, TCF7L2, TFE3, TGFBR2, TMPRSS2, TNFAIP3, TOP1, TP53, TPM3, TRIP11, TSC2, UBR5, VAV1, WT1, XPO1, ZCCHC8, ZNF384
Column: 41467_2022_32887_MOESM5_ESM.txt--GENE
Caption: To test the effectiveness of this approach, we conducted a preliminary analysis using 11,31**2**  Supplementary Data 2

Paper: PMC9522810
